Paper: PMC12371503
Gene lists read by software from the paper's tables and supplementary files (Rummagene). Names were converted to human gene symbols, whatever the organism studied; row order is not kept.

Column: bg4c00151_si_002.xlsx-Details-Unnamed_3; bg4c00151_si_002.xlsx-Summary_-_Peptide-Unnamed_3; bg4c00151_si_002.xlsx-Summary_-_Protein-Unnamed_11
Genes (820): A2M, AARS1, ABCC1, ABCE1, ABHD16A, ACAA2, ACADL, ACADM, ACADSB, ACADVL, ACAT1, ACAT2, ACBD3, ACLY, ACO2, ACOT2, ACP6, ACTA1, ACTA2, ACTB, ACTG1, ACTN1, ACTN4, ACTR1A, ADH1C, ADK, ADRM1, AFG3L2, AGA, AGPAT3, AHCY, AHCYL1, AIMP1, AIMP2, AK3, AKR1A1, AKR1B1, AKR1C4, AKR1D1, ALB, ALCAM, ALDH1A1, ALDH1L1, ALDH1L2, ALDH2, ALDH4A1, ALDH5A1, ALDH6A1, ALDOA, ALDOB, ALG5, AMDHD1, ANP32A, ANPEP, ANXA1, ANXA2, ANXA3, ANXA4, ANXA5, ANXA6, ANXA7, ANXA8, AP2M1, APMAP, APOA1, APOA2, APOC1, AQP1, ARCN1, ARF4, ARG1, ARL8B, ARPC1B, ARPC2, ARPC4, ARPC5, ASAH1, ASL, ASPDH, ASS1, ATIC, ATL3, ATP1A1, ATP1B1, ATP2A1, ATP2A2, ATP2B1, ATP5F1A, ATP5F1B, ATP5F1C, ATP5F1D, ATP5F1E, ATP5MC2, ATP5MF, ATP5MK, ATP5PB, ATP5PD, ATP5PF, ATP5PO, ATP6V1A, ATP6V1B2, ATP6V1H, BANF1, BCAP31, BHMT, BZW1, C3, C4B, CA3, CALU, CAND1, CAP1, CAPG, CAPN2, CAPNS1, CAPZA1, CAPZA2, CAV1, CAVIN1, CAVIN2, CBR1, CBX3, CCAR2, CCT2, CCT3, CCT4, CCT5, CCT6A, CCT7, CCT8, CD109, CD81, CD9, CDC42, CDH11, CDH2, CDIPT, CDK4, CKAP4, CKB, CKM, CLIC1, CLIC4, CLPP, CLTA, CLTC, CMBL, CNOT12, COG1, COL15A1, COL1A1, COL1A2, COL3A1, COL4A1, COL6A1, COL6A2, COLEC12, COLGALT1, COPA, COPB1, COPB2, COPG1, COPS3, COPS4, COX4I1, COX5A, COX5B, COX6B1, COX6C, COXFA4, COXFA4L2, CPOX, CPQ, CPS1, CPT2, CRMP1, CRTAP, CRYAB, CRYZ, CS, CSPG4, CSRP1, CTH, CTHRC1, CTNNA1, CTNNB1, CTPS1, CTSA, CTSB, CTSD, CTSZ, CYB5A, CYB5B, CYB5R1, CYCS, CYP11B2, DAD1, DAG1, DARS1, DBI, DCN, DDAH2, DDB1, DDOST, DDX1, DECR1, DHRS1, DLAT, DLD, DLST, DNAJA2, DNAJC11, DNAJC3, DPAGT1, DPM3, DPP3, DPP4, DPYSL2, DPYSL3, DYNC1H1, ECHDC3, ECHS1, ECI1, EEF1A1, EEF1A2, EEF1G, EEF2, EGFR, EHD1, EHD2, EHHADH, EIF2S1, EIF2S2, EIF3D, EIF3E, EIF4A1, EIF4B, ELOC, EMB, EMD, ENO1, ENO2, ENO3, EPB41L2, EPRS1, ERGIC1, ERLEC1, ERLIN2, ERO1A, ERP29, ERP44, ESYT1, ESYT2, ETFA, ETFB, ETFDH, EWSR1, F2, FABP1, FABP7, FAF2, FAH, FAM162A, FAM3C, FASN, FBLN1, FDPS, FHL1, FHL2, FKBP10, FKBP1A, FKBP4, FKBP9, FLNA, FLNB, FLOT1, FN1, FSCN1, GAA, GAPDH, GAS1, GATD3, GBA1, GCN1, GDI1, GLG1, GLI3, GLO1, GLUD1, GLUL, GNMT, GORASP2, GOT1, GOT2, GPC4, GPD2, GPX7, GPX8, GRPEL1, GSTA3, GSTA5, GSTM1, GSTM5, GSTP1, GSTT1, GSTT2B, H1-0, H1-2, H1-4, H1-5, HADH, HADHA, HADHB, HBA1, HBB, HBD, HCFC1, HDGF, HDLBP, HINT1, HINT2, HIVEP1, HMGB1, HMGCS1, HMGCS2, HMGN2, HMOX1, HPD, HPX, HSD17B4, HSP90AA1, HSP90AB1, HSP90B1, HSPA1A, HSPA2, HSPA5, HSPA8, HSPA9, HSPD1, HSPE1, HSPG2, HYOU1, IARS1, IDH1, IDH2, IDH3A, IDH3G, IFITM3, IGF2R, IGLON5, IKBIP, ILK, INSRR, IQGAP1, ITGA1, ITGA2, ITGA5, ITGAV, ITGB1, ITPR3, JUP, KCTD12, KDSR, KHSRP, KIF5B, KLK14, KPNB1, KRT1, KRT14, KRT16, KRT17, KRT5, KRT71, KRT72, KRT73, KRT76, KRT79, LAMA1, LAMA2, LAMB1, LAMB2, LAMC1, LAMP1, LARS1, LASP1, LDHA, LDHB, LGALS1, LGALS3, LGMN, LIN7C, LMAN1, LMAN2, LONP1, LOX, LPP, LRCH1, LRP1, LRPAP1, LRRC59, LUM, MANF, MAOA, MAPK1, MAPK15, MAT1A, MBNL1, MCCC1, MCM4, MCM5, MDH1, MDH2, ME1, MECR, MESD, MGST1, MICALL2, MIF, MLEC, MME, MPST, MRC2, MT-CO2, MTARC2, MTCH2, MTHFD1, MTHFD1L, MVP, MXRA7, MYADM, MYBBP1A, MYDGF, MYH4, MYH6, MYH8, MYH9, MYL1, MYL11, MYOF, NAE1, NARS1, NAXE, NCEH1, NDRG1, NDUFA10, NDUFB10, NDUFB11, NDUFS1, NDUFS6, NEDD4, NEFH, NEFL, NEFM, NIBAN1, NIBAN2, NIPSNAP1, NIPSNAP3A, NME1, NME2, NOMO1, NPC2, NPEPPS, NPM1, NPR3, NRBP1, NSDHL, NSF, NUCB1, NUCB2, NUCLEOLIN, NUTF2, OAT, OCIAD1, OSBPL5, OSTC, OSTF1, OTC, OXCT1, P3H3, P3H4, P4HA1, P4HB, PACSIN2, PAICS, PALMD, PAPSS2, PC, PCCA, PCCB, PCK2, PCNA, PCYOX1, PDHA1, PDHB, PDIA3, PDIA4, PDIA6, PDLIM5, PEBP1, PGAM1, PGD, PGK1, PGM1, PGRMC1, PGRMC2, PHB1, PHGDH, PKM, PLA2G15, PLD3, PLOD1, PLOD2, PLOD3, PLP1, PLP2, PLPBP, PLPP3, PLS3, PLSCR3, PLXNB2, PMP2, PMPCB, POFUT1, POGLUT3, PON3, POR, PPIA, PPIB, PPIC, PPP1CA, PPP1CB, PPP2R1A, PRAF2, PRDX1, PRDX2, PRDX3, PRDX4, PRDX6, PREP, PRKCA, PRNP, PRRC1, PRSS8, PRX, PSAP, PSMA1, PSMA2, PSMA3, PSMA4, PSMA5, PSMA6, PSMA7, PSMB1, PSMB2, PSMB3, PSMB4, PSMB5, PSMB6, PSMB7, PSMC1, PSMC2, PSMC4, PSMD1, PSMD11, PSMD13, PSMD14, PSMD2, PSMD3, PSMD8, PSMD9, PSME1, PTGES2, PTGFRN, PTGIS, PTK7, PTMA, PTMS, PTN, PTPN1, PYGB, PZP, QDPR, RAB10, RAB13, RAB14, RAB18, RAB1A, RAB1B, RAB21, RAB35, RAB5A, RAB5B, RAB5C, RAB8A, RAB9A, RAC1, RACK1, RAN, RARS1, RBM14, RBM3, RCN1, RCN2, RCN3, RDH11, RECK, REEP5, RER1, RGN, RHOA, RIDA, RNH1, RPL10A, RPL12, RPL13, RPL13A, RPL14, RPL15, RPL18, RPL19, RPL21, RPL22, RPL23, RPL23A, RPL26, RPL27, RPL27A, RPL28, RPL29, RPL3, RPL30, RPL31, RPL32, RPL34, RPL36A, RPL5, RPL6, RPL7, RPL7A, RPL8, RPLP0, RPLP1, RPLP2, RPN1, RPN2, RPS10, RPS11, RPS12, RPS13, RPS15A, RPS17, RPS18, RPS19, RPS2, RPS20, RPS23, RPS25, RPS27, RPS28, RPS3, RPS3A, RPS4X, RPS5, RPS7, RPS8, RPS9, RPSA, RRAGC, RRBP1, RUVBL2, S100A10, S100A11, S100A4, S100A6, SACM1L, SAR1A, SARDH, SCAMP3, SCARB2, SCYL1, SDF2, SDHA, SDHB, SDHC, SDHD, SEC11A, SEC13, SEC22B, SEC23A, SEC23IP, SEC61A1, SEC61B, SEC62, SERPINB6, SERPINC1, SERPINE2, SERPINH1, SF3A1, SGCB, SGCD, SGPL1, SH3BGRL, SH3BGRL3, SKP1, SLC16A3, SLC25A1, SLC25A11, SLC25A12, SLC25A20, SLC25A24, SLC25A3, SLC25A4, SLC25A5, SLC2A1, SLC7A5, SMURF1, SNCG, SND1, SNX3, SOD1, SOD2, SORD, SPARC, SPCS1, SPCS2, SPRR1A, SQOR, SRPRA, SSBP1, STAM, STAM2, STIP1, STMN1, STT3A, STT3B, STX12, STX7, SUCLG1, SURF4, TAGLN, TAGLN2, TAGLN3, TARDBP, TARS1, TBCB, TBCD, TBL2, TECR, TF, THBD, THBS1, THOP1, THY1, TKFC, TKT, TM9SF2, TM9SF3, TMED10, TMED3, TMED9, TMEM14C, TMEM43, TMEM63A, TMPRSS13, TMSB10, TMT1B, TMX1, TMX3, TOMM40, TOMM70, TPM4, TPP1, TPPP3, TPT1, TRA2B, TRAP1, TRRAP, TSPAN3, TSPAN31, TSPAN6, TUBA1A, TUBA1B, TUBA4A, TUBB, TUBB2A, TUBB2B, TUBB3, TUBB4B, TXN, TXNDC12, TXNDC5, UAP1L1, UBA1, UBE2N, UCHL1, UGDH, UGGT1, UGP2, UQCRC1, UQCRC2, UQCRHL, UROC1, USP14, USP4, USP5, VAPA, VAPB, VAT1, VAT1L, VCP, VDAC2, VDAC3, VKORC1, VPS35, WDR1, YIF1A, YIPF5, ZFHX4, ZFPL1, ZMPSTE24

Column: bg4c00151_si_002.xlsx-Fold_Change_-_Protein-Unnamed_11
Genes (690): A2M, AARS1, ABCE1, ABHD16A, ACAA2, ACADM, ACADSB, ACBD3, ACO2, ACOT2, ACP6, ACTA1, ACTA2, ACTB, ACTG1, ACTN1, ACTN4, ACTR1A, ADH1C, ADRM1, AFG3L2, AGA, AGPAT3, AHCYL1, AIMP1, AIMP2, AK3, AKR1B1, AKR1C4, ALCAM, ALDH1L2, ALDH2, ALDH5A1, ALDH6A1, ALDOA, ALDOB, ALG5, AMDHD1, ANP32A, ANPEP, ANXA1, ANXA2, ANXA3, ANXA4, ANXA5, ANXA6, ANXA7, ANXA8, AP2M1, APMAP, APOA1, APOC1, AQP1, ARCN1, ARF4, ARL8B, ARPC1B, ARPC2, ARPC4, ASAH1, ASL, ASPDH, ASS1, ATIC, ATL3, ATP1A1, ATP1B1, ATP2A1, ATP2A2, ATP2B1, ATP5F1A, ATP5F1B, ATP5F1C, ATP5F1E, ATP5MC2, ATP5MF, ATP5MK, ATP5PB, ATP5PD, ATP5PF, ATP5PO, ATP6V1A, ATP6V1B2, ATP6V1H, BCAP31, BHMT, BZW1, C3, C4B, CALU, CAND1, CAP1, CAPG, CAPN2, CAPNS1, CAPZA1, CAPZA2, CAV1, CAVIN1, CAVIN2, CBX3, CCAR2, CCT3, CCT4, CCT5, CCT7, CCT8, CD109, CD81, CD9, CDC42, CDH11, CDH2, CDIPT, CDK4, CKAP4, CKB, CKM, CLIC1, CLIC4, CLPP, CLTA, CLTC, CMBL, CNOT12, COL15A1, COL1A1, COL1A2, COL3A1, COL4A1, COL6A1, COL6A2, COLEC12, COLGALT1, COPA, COPB1, COPB2, COPG1, COPS3, COPS4, COX4I1, COX5A, COX5B, COX6B1, COXFA4, COXFA4L2, CPOX, CPQ, CPS1, CPT2, CRMP1, CRTAP, CRYAB, CRYZ, CS, CSPG4, CSRP1, CTH, CTHRC1, CTNNA1, CTNNB1, CTPS1, CTSA, CTSB, CTSD, CTSZ, CYB5B, CYB5R1, CYP11B2, DAD1, DAG1, DBI, DCN, DDAH2, DDB1, DDOST, DDX1, DECR1, DHRS1, DLAT, DLD, DNAJA2, DNAJC11, DNAJC3, DPAGT1, DPM3, DPP3, DPP4, DPYSL2, DPYSL3, DYNC1H1, ECHDC3, ECHS1, ECI1, EEF1A2, EEF1G, EEF2, EGFR, EHD1, EHD2, EHHADH, EIF2S1, EIF2S2, EIF3D, EIF3E, EIF4A1, EIF4B, ELOC, EMB, EMD, ENO1, ENO2, ENO3, EPB41L2, EPRS1, ERGIC1, ERLEC1, ERLIN2, ERO1A, ERP29, ERP44, ESYT1, ESYT2, ETFB, EWSR1, F2, FABP1, FABP7, FAF2, FAH, FAM162A, FAM3C, FBLN1, FDPS, FHL1, FHL2, FKBP10, FKBP1A, FKBP9, FLNA, FLNB, FN1, FSCN1, GAA, GAPDH, GAS1, GBA1, GCN1, GDI1, GLG1, GLI3, GLO1, GLUL, GORASP2, GOT2, GPC4, GPD2, GPX7, GPX8, GRPEL1, GSTA3, GSTA5, GSTM1, GSTT1, GSTT2B, H1-5, HADHA, HADHB, HBD, HCFC1, HDGF, HDLBP, HINT2, HIVEP1, HMGB1, HMGCS1, HMGCS2, HMGN2, HMOX1, HPD, HPX, HSP90AA1, HSP90AB1, HSP90B1, HSPA1A, HSPA2, HSPA5, HSPA8, HSPA9, HSPD1, HYOU1, IARS1, IDH2, IDH3A, IDH3G, IFITM3, IGF2R, IGLON5, IKBIP, ILK, INSRR, IQGAP1, ITGA1, ITGA2, ITGA5, ITGAV, ITGB1, ITPR3, JUP, KCTD12, KHSRP, KIF5B, KLK14, KPNB1, KRT1, KRT14, KRT16, KRT17, KRT5, KRT71, KRT72, KRT73, KRT76, KRT79, LAMA1, LAMA2, LAMB1, LAMB2, LAMC1, LAMP1, LARS1, LASP1, LDHA, LGALS1, LGALS3, LGMN, LIN7C, LMAN1, LMAN2, LONP1, LOX, LPP, LRCH1, LRP1, LRPAP1, LRRC59, LUM, MANF, MAOA, MAPK1, MAPK15, MBNL1, MCM4, MCM5, MDH2, MECR, MESD, MGST1, MICALL2, MIF, MLEC, MME, MPST, MRC2, MT-CO2, MTARC2, MTCH2, MTHFD1, MTHFD1L, MVP, MXRA7, MYADM, MYDGF, MYH4, MYH6, MYH8, MYH9, MYL1, MYL11, MYOF, NAE1, NARS1, NAXE, NCEH1, NDRG1, NDUFA10, NDUFB10, NDUFB11, NDUFS1, NDUFS6, NEDD4, NEFH, NEFL, NEFM, NIBAN1, NIBAN2, NIPSNAP3A, NME1, NOMO1, NPC2, NPEPPS, NPR3, NRBP1, NSDHL, NSF, NUCB1, NUCB2, NUTF2, OAT, OSBPL5, OSTC, OSTF1, OXCT1, P3H3, P3H4, P4HA1, P4HB, PACSIN2, PAICS, PALMD, PAPSS2, PC, PCCA, PCCB, PCK2, PCNA, PCYOX1, PDHA1, PDHB, PDIA3, PDIA4, PDIA6, PDLIM5, PGAM1, PGD, PGK1, PGRMC1, PGRMC2, PHB1, PKM, PLA2G15, PLD3, PLOD1, PLOD2, PLOD3, PLP1, PLP2, PLPBP, PLPP3, PLS3, PLSCR3, PLXNB2, PMP2, PMPCB, POFUT1, POGLUT3, PON3, PPIB, PPIC, PPP1CB, PPP2R1A, PRAF2, PRDX1, PRDX2, PRDX3, PRDX4, PREP, PRKCA, PRNP, PRRC1, PRSS8, PRX, PSAP, PSMA1, PSMA2, PSMA3, PSMA4, PSMA5, PSMA6, PSMA7, PSMB1, PSMB2, PSMB4, PSMB5, PSMB6, PSMB7, PSMC1, PSMC2, PSMC4, PSMD1, PSMD11, PSMD13, PSMD14, PSMD2, PSMD3, PSMD8, PSMD9, PSME1, PTGES2, PTGFRN, PTGIS, PTK7, PTMA, PTMS, PTN, PTPN1, PZP, RAB10, RAB13, RAB14, RAB18, RAB1A, RAB1B, RAB21, RAB35, RAB5A, RAB5B, RAB5C, RAB8A, RAB9A, RAC1, RARS1, RBM14, RBM3, RCN1, RCN2, RCN3, RDH11, RECK, REEP5, RER1, RGN, RHOA, RIDA, RNH1, RPL13A, RPL21, RPL22, RPL26, RPL27, RPL27A, RPL28, RPL30, RPL32, RPL36A, RPL7, RPL7A, RPL8, RPN1, RPN2, RPS13, RPS27, RPS28, RPS7, RRAGC, RRBP1, S100A10, S100A11, S100A4, S100A6, SACM1L, SAR1A, SARDH, SCAMP3, SCARB2, SCYL1, SDF2, SDHA, SDHB, SDHC, SDHD, SEC11A, SEC13, SEC22B, SEC23A, SEC23IP, SEC61A1, SEC61B, SEC62, SERPINB6, SERPINC1, SERPINE2, SERPINH1, SF3A1, SGCB, SGCD, SGPL1, SH3BGRL, SH3BGRL3, SKP1, SLC16A3, SLC25A1, SLC25A11, SLC25A12, SLC25A20, SLC25A24, SLC25A3, SLC25A4, SLC25A5, SLC2A1, SLC7A5, SMURF1, SNCG, SND1, SNX3, SORD, SPARC, SPCS1, SPCS2, SPRR1A, SQOR, SRPRA, SSBP1, STAM, STAM2, STIP1, STT3A, STT3B, STX12, STX7, SURF4, TAGLN, TAGLN2, TAGLN3, TARDBP, TARS1, TBCB, TBCD, TBL2, TECR, THBD, THBS1, THOP1, THY1, TKFC, TKT, TM9SF2, TM9SF3, TMED10, TMED3, TMED9, TMEM14C, TMEM43, TMEM63A, TMPRSS13, TMT1B, TMX1, TMX3, TOMM40, TOMM70, TPM4, TPP1, TPPP3, TPT1, TRAP1, TRRAP, TSPAN3, TSPAN31, TSPAN6, TUBB2B, TUBB3, TXNDC12, TXNDC5, UAP1L1, UBA1, UCHL1, UGDH, UGGT1, UGP2, UQCRC1, UQCRC2, UROC1, USP14, USP4, USP5, VAPA, VAPB, VAT1, VAT1L, VCP, VDAC2, VDAC3, VKORC1, VPS35, WDR1, YIF1A, YIPF5, ZFHX4, ZFPL1, ZMPSTE24

Column: bg4c00151_si_002.xlsx-Fold_Change_p_value-Unnamed_11
Genes (304): AARS1, ACO2, ACTB, ACTN1, ACTN4, ACTR1A, AFG3L2, AHCYL1, AIMP1, AKR1C4, ALCAM, ALDH5A1, ANPEP, ANXA1, ANXA2, ANXA3, ANXA4, ANXA5, ANXA6, ANXA7, ANXA8, AP2M1, APMAP, APOA1, AQP1, ARCN1, ARPC2, ASAH1, ATP1A1, ATP2A1, ATP2A2, ATP5F1A, ATP5F1B, ATP5PB, ATP6V1B2, BCAP31, BZW1, C3, CAND1, CAP1, CAPG, CAPN2, CAPNS1, CAVIN2, CCT3, CCT4, CCT7, CCT8, CD109, CKAP4, CKM, CLIC1, CLPP, CLTC, CNOT12, COL1A1, COL1A2, COL3A1, COL6A1, COLEC12, COPA, COPG1, COX4I1, CPQ, CPS1, CPT2, CRTAP, CRYAB, CRYZ, CS, CSPG4, CTNNB1, CTPS1, CTSA, CTSB, CTSD, CYB5B, CYB5R1, DAG1, DCN, DDB1, DDOST, DHRS1, DNAJC11, DNAJC3, DPP3, DPP4, DPYSL2, DPYSL3, DYNC1H1, ECI1, EEF1G, EEF2, EGFR, EHD1, EHD2, EIF2S2, EIF4A1, EIF4B, EMD, EPB41L2, EPRS1, ERGIC1, ERLIN2, ERO1A, ERP29, ERP44, ESYT1, ESYT2, FAH, FBLN1, FHL1, FHL2, FKBP10, FKBP9, FLNA, FLNB, FN1, GAPDH, GCN1, GLG1, GOT2, GPD2, HADHA, HCFC1, HMOX1, HPD, HSP90B1, HSPA1A, HSPA2, HSPA5, HSPA8, HSPA9, HSPD1, HYOU1, IARS1, IDH2, IDH3A, IKBIP, ILK, IQGAP1, ITGA1, ITGA2, ITGA5, ITGAV, ITGB1, JUP, KHSRP, KIF5B, KPNB1, KRT16, LAMC1, LARS1, LASP1, LDHA, LGALS1, LGALS3, LMAN1, LMAN2, LONP1, LPP, LRP1, LRPAP1, LUM, MAOA, MDH2, MECR, MESD, MLEC, MME, MTARC2, MTCH2, MTHFD1L, MYH4, MYH9, MYL1, MYOF, NDUFS1, NEDD4, NEFH, NEFL, NEFM, NIBAN2, NOMO1, NPR3, NSDHL, NSF, NUCB2, OAT, OXCT1, P3H3, P3H4, P4HA1, P4HB, PACSIN2, PAICS, PC, PCCA, PCK2, PCYOX1, PDHA1, PDHB, PDIA3, PDIA4, PDIA6, PDLIM5, PGK1, PKM, PLD3, PLOD1, PLOD2, PLOD3, PLP1, PLS3, PLXNB2, PPIB, PPIC, PPP2R1A, PRAF2, PRDX4, PREP, PRKCA, PRNP, PRX, PSAP, PSMA2, PSMA3, PSMA6, PSMA7, PSMB4, PSMB5, PSMC2, PSMD13, PSMD2, PSMD3, PTGES2, PTGFRN, PTGIS, PTK7, RAB10, RAB1A, RAB21, RAB5B, RAC1, RARS1, RCN2, RECK, REEP5, RPL27A, RPN1, RPN2, RRBP1, SARDH, SDF2, SDHA, SEC13, SEC22B, SEC61A1, SEC61B, SEC62, SERPINB6, SERPINH1, SF3A1, SGCD, SGPL1, SKP1, SLC25A11, SLC25A24, SLC25A3, SLC25A4, SLC2A1, SLC7A5, SND1, SNX3, SPARC, STIP1, STT3A, STX12, TAGLN, TAGLN2, TARS1, THBS1, THOP1, TM9SF3, TMED10, TMEM14C, TMEM43, TOMM40, TPM4, TXNDC5, UAP1L1, UGDH, UGGT1, UGP2, UQCRC2, USP4, VAPB, VAT1, VCP, VDAC2, VDAC3, VPS35, WDR1, ZMPSTE24

Column: bg4c00151_si_003.xlsx-MA-yne_vs_control-Unnamed_4
Genes (327): A2M, AARS1, ACAA2, ACBD3, ACO2, ACTA2, ACTB, ACTN1, ACTN4, ACTR1A, AHCYL1, AKR1B1, ALCAM, ALDH2, ALDH5A1, ALDH6A1, ALDOA, ALDOB, ANPEP, ANXA1, ANXA2, ANXA4, ANXA5, ANXA6, ANXA7, ANXA8, APOA1, ARCN1, ASAH1, ASS1, ATL3, ATP1A1, ATP2A1, ATP2A2, ATP5F1A, ATP5F1B, ATP5F1C, ATP5PB, ATP5PD, ATP5PO, ATP6V1A, ATP6V1B2, BCAP31, BHMT, BZW1, C4B, CALU, CAND1, CAP1, CAPN2, CAV1, CCT3, CCT4, CCT5, CCT7, CCT8, CD109, CKAP4, CLIC1, CLPP, CLTC, COL1A1, COL1A2, COL3A1, COL6A1, COL6A2, COLEC12, COPA, COPG1, COX5A, CPS1, CRTAP, CRYZ, CS, CSPG4, CTNNA1, CTNNB1, CTSA, CTSB, CTSD, CYB5R1, DAG1, DCN, DDB1, DDOST, DHRS1, DLAT, DLD, DPP3, DPP4, DPYSL2, DYNC1H1, ECHS1, ECI1, EEF1G, EEF2, EHD1, EHD2, EIF2S2, EIF4A1, EIF4B, ENO1, EPB41L2, EPRS1, ERGIC1, ERO1A, ERP44, ESYT1, ESYT2, ETFB, FAH, FAM162A, FHL1, FKBP10, FKBP9, FLNA, FLNB, FSCN1, GAPDH, GLG1, GLO1, GORASP2, GOT2, GPD2, GPX8, GSTA5, HADHA, HADHB, HBD, HMGB1, HMGCS2, HMOX1, HPD, HSP90AA1, HSP90AB1, HSP90B1, HSPA2, HSPA5, HSPA8, HSPA9, HSPD1, HYOU1, IARS1, IDH2, IDH3A, IKBIP, ILK, IQGAP1, ITGA1, ITGA2, ITGA5, ITGAV, ITGB1, KHSRP, KPNB1, LAMC1, LARS1, LASP1, LDHA, LGALS1, LGALS3, LMAN1, LMAN2, LONP1, LPP, LRP1, LRPAP1, LRRC59, MAOA, MDH2, MIF, MLEC, MME, MRC2, MTARC2, MTCH2, MTHFD1L, MYH4, MYH8, MYH9, MYL11, MYOF, NDUFS1, NEFL, NEFM, NIBAN2, NOMO1, NPR3, NSDHL, NSF, NUCB2, OAT, OXCT1, P3H4, P4HA1, P4HB, PAICS, PC, PCCA, PCCB, PCK2, PCYOX1, PDHA1, PDHB, PDIA3, PDIA4, PDIA6, PDLIM5, PGAM1, PGK1, PGRMC1, PHB1, PKM, PLOD1, PLOD2, PLOD3, PLS3, PLXNB2, PPIB, PPIC, PPP2R1A, PRDX1, PRDX2, PRDX3, PRDX4, PREP, PRX, PSMA1, PSMA2, PSMA3, PSMA4, PSMA6, PSMA7, PSMB1, PSMB2, PSMB4, PSMB5, PSMB6, PSMC2, PSMC4, PSMD1, PSMD11, PSMD13, PSMD2, PSMD3, PSMD8, PTGFRN, PTGIS, PTK7, PTMA, RAB10, RAB14, RAB1A, RAB21, RAB5A, RAB5C, RAC1, RARS1, RBM3, RCN1, RCN3, RECK, REEP5, RGN, RHOA, RIDA, RPL7A, RPN1, RPN2, RPS7, RRBP1, S100A10, S100A4, S100A6, SARDH, SCAMP3, SDF2, SDHA, SDHB, SDHD, SEC22B, SEC23A, SEC61A1, SERPINB6, SERPINH1, SF3A1, SGCD, SLC25A1, SLC25A11, SLC25A12, SLC25A3, SLC25A4, SLC25A5, SNCG, SND1, SORD, SPCS2, STIP1, STT3A, TAGLN, TAGLN2, TARS1, THBS1, TKT, TM9SF3, TMED10, TMEM43, TOMM70, TPM4, TRAP1, TXNDC5, UAP1L1, UBA1, UGDH, UGGT1, UGP2, UQCRC1, UQCRC2, VAPA, VAPB, VAT1, VCP, VDAC2, VDAC3, VPS35, WDR1, ZMPSTE24

Column: bg4c00151_si_003.xlsx-Sirt5KO_probe_vs_probe-Unnamed_4
Genes (289): A2M, AARS1, ACBD3, ACO2, ACTA2, ACTB, ACTN1, ACTN4, ACTR1A, AHCYL1, AKR1B1, ALCAM, ALDH5A1, ALDOA, ANPEP, ANXA1, ANXA2, ANXA3, ANXA4, ANXA5, ANXA6, ANXA7, ANXA8, ARCN1, ARPC1B, ASAH1, ATL3, ATP1A1, ATP2A1, ATP2A2, ATP5F1A, ATP5F1B, ATP5F1C, ATP5PB, ATP5PO, ATP6V1A, ATP6V1B2, BZW1, C4B, CALU, CAND1, CAP1, CAPN2, CAV1, CCT3, CCT4, CCT5, CCT7, CCT8, CKAP4, CKM, CLIC1, CLPP, CLTC, COL1A1, COL1A2, COL3A1, COL6A1, COL6A2, COLEC12, COPA, COPG1, CRTAP, CRYZ, CS, CSPG4, CTNNA1, CTNNB1, CTSA, CTSB, CTSD, CYB5R1, DAG1, DCN, DDB1, DDOST, DHRS1, DLAT, DLD, DPP3, DPYSL2, DYNC1H1, ECI1, EEF1G, EEF2, EHD1, EHD2, EIF2S2, EIF4A1, EIF4B, ENO1, ENO3, EPB41L2, EPRS1, ERGIC1, ERO1A, ERP44, ESYT1, ESYT2, ETFB, FAH, FAM162A, FHL1, FKBP9, FLNA, FLNB, FSCN1, GAPDH, GLG1, GLO1, GORASP2, GOT2, GPD2, GPX8, HADHA, HMOX1, HSP90AA1, HSP90AB1, HSP90B1, HSPA1A, HSPA2, HSPA5, HSPA8, HSPA9, IARS1, IDH2, IDH3A, ILK, IQGAP1, ITGA1, ITGA2, ITGA5, ITGAV, ITGB1, KHSRP, KPNB1, LAMC1, LARS1, LASP1, LDHA, LGALS1, LGALS3, LONP1, LPP, LRP1, LRPAP1, LRRC59, MAOA, MLEC, MTARC2, MTCH2, MTHFD1L, MYH4, MYH8, MYH9, MYL1, MYL11, MYOF, NDUFS1, NEFH, NEFL, NEFM, NIBAN2, NOMO1, NSDHL, NSF, NUCB2, OAT, OXCT1, P3H4, P4HA1, P4HB, PAICS, PC, PCCA, PCCB, PCK2, PCYOX1, PDHA1, PDHB, PDIA3, PDIA4, PDIA6, PDLIM5, PGAM1, PGK1, PGRMC1, PKM, PLOD1, PLOD3, PLP1, PLS3, PLXNB2, PMP2, PPIB, PPIC, PPP2R1A, PRDX2, PRDX3, PRDX4, PREP, PRX, PSMA1, PSMA2, PSMA3, PSMA4, PSMA6, PSMB2, PSMB4, PSMB5, PSMC2, PSMC4, PSMD1, PSMD11, PSMD13, PSMD2, PSMD3, PSMD8, PTGFRN, PTGIS, PTK7, RAB10, RAB14, RAB1A, RAB21, RAB5A, RAB5C, RAC1, RARS1, RBM3, RCN1, RCN3, RECK, REEP5, RHOA, RPN1, RPN2, RRBP1, S100A10, S100A4, S100A6, SCAMP3, SDHA, SDHB, SDHD, SEC22B, SEC23A, SEC61A1, SERPINB6, SERPINH1, SF3A1, SGCD, SLC25A1, SLC25A11, SLC25A12, SLC25A3, SLC25A4, SLC25A5, SNCG, SND1, SPCS2, STIP1, STT3A, TAGLN, TAGLN2, TARS1, THBS1, TKT, TM9SF3, TMED10, TMEM43, TOMM70, TPM4, TUBB3, UAP1L1, UBA1, UGDH, UGGT1, UGP2, UQCRC2, VAPA, VAPB, VAT1, VCP, VDAC2, VDAC3, VPS35, WDR1, ZMPSTE24
